Paper: PMC9595107
Source: Rummagene, which extracts columns of genes from supplementary tables. Genes are given as human symbols even where the study used another organism, and not in the table's order.

Column: ccr-21-3185_supplementary_table_3s_suppst3.xlsx-NAPHER2_gene_expression_Arm_A-Unnamed_0
Caption: Click here for additional data file
Genes (248): ABCF2, ACACA, ACLY, ACSL3, ACTR2, ACTR3, ADD3, ADIPOR2, AK4, ALDOA, ARPC5L, ASNS, ATM, ATP2A2, ATP5MC1, ATP6V1D, AURKA, AURKB, B2M, BCAT1, BHLHE40, BTG2, BUB1, BUB1B, CACYBP, CALR, CANX, CAV1, CCL2, CCL5, CCND1, CCNF, CCNG1, CCT6A, CD9, CDC25A, CDK1, CDKN1A, CDKN2A, CDKN2B, CFP, CHEK1, COPS5, CORO1A, CTH, CTSC, CXCL1, CXCL2, CXCL8, CXCR4, CYB5B, CYP51A1, DAPP1, DDIT3, DDIT4, DDX39A, DHCR24, DHCR7, DHFR, EBP, EDEM1, EEF1E1, EGLN3, EIF2S2, ELOVL5, ELOVL6, ENO1, EPRS1, ERO1A, ETF1, EXO1, FADS1, FADS2, FDXR, FGL2, FKBP2, FOXM1, G6PD, GAPDH, GBE1, GCLC, GGA2, GLA, GLB1, GLRX, GMPS, GOT1, GPI, GSK3B, GSR, GTF2H1, HK2, HMBS, HMGB2, HMGCR, HMGCS1, HPRT1, HRAS, HSP90B1, HSPA4, HSPA5, HSPA9, HSPD1, HSPE1, IDH1, IDI1, IFI30, IFRD1, IGFBP3, IGFBP5, IL12A, IL15, IL18, IL1B, IL6, IMMT, INSIG1, ITGB2, LDHA, LDLR, LGMN, LMNB1, LTA4H, M6PR, MAP2K3, MAPK14, MCM2, MCM4, MDM2, ME1, MELK, MKI67, MLLT11, MMP3, MTHFD2, MTHFD2L, MTOR, MYC, NAMPT, NEK2, NFIL3, NFKB1, NFKBIB, NFYC, NHERF1, NIBAN1, NMT1, NUFIP1, NUP205, NUPR1, P4HA1, PBK, PDAP1, PDK1, PFKL, PGK1, PGM1, PHGDH, PIK3R3, PITPNB, PLAU, PLK1, PLK4, PLOD2, PML, PNO1, PNP, POLR3G, PPA1, PPIA, PPP1R15A, PRDX1, PSAT1, PSMA3, PSMA4, PSMB5, PSMC2, PSMC4, PSMC6, PSMD12, PSMD13, PSMD14, PSME3, PSMG1, PSPH, QDPR, RAB1A, RB1, RDH11, RIT1, RPA1, RPN1, RRM2, RRP9, SC5D, SCD, SDF2L1, SEC11A, SERP1, SERPINE1, SERPINH1, SHMT2, SKAP2, SLA, SLC1A4, SLC1A5, SLC2A1, SLC2A3, SLC37A4, SLC6A6, SLC7A11, SLC7A5, SORD, SQLE, SQSTM1, SRD5A1, SSR1, STARD4, STC1, STIP1, SYTL2, TBK1, TCEA1, TERT, TES, TFRC, TM7SF2, TMEM97, TNF, TOMM40, TP53, TP53BP1, TPI1, TRIB3, TTK, TUBA4A, TUBG1, TXNRD1, UBE2D3, UCHL5, UFM1, UNG, USO1, VLDLR, WARS1, XBP1, YKT6, YPEL3

Column: ccr-21-3185_supplementary_table_2s_suppst2.xlsx-Table_2S-Table_2S_-_Senescence_Signature_Related_to_Figure_5_and_6
Caption: Click here for additional data file
Genes (37): ATM, B2M, CAV1, CCL2, CCL5, CCND1, CDKN1A, CDKN2A, CDKN2B, CXCL1, CXCL2, EXO1, FOXM1, GLB1, HMGB2, HRAS, IGFBP3, IL12A, IL15, IL18, IL1B, IL6, LMNB1, MAPK14, MDM2, MTOR, MYC, NFKB1, PLAU, PML, RB1, SERPINE1, TERT, TNF, TP53, TP53BP1, YPEL3

Column: ccr-21-3185_supplementary_table_2s_suppst2.xlsx-Table_2S-Unnamed_1
Caption: Click here for additional data file
Genes (40): ATM, B2M, CAV1, CCL2, CCL5, CCND1, CDKN1A, CDKN2A, CDKN2B, CXCL1, CXCL2, CXCL8, EXO1, FOXM1, GLB1, HMGB2, HRAS, IGFBP3, IL12A, IL15, IL18, IL1B, IL6, LMNB1, MAPK14, MDM2, MKI67, MMP3, MTOR, MYC, NFKB1, PLAU, PML, RB1, SERPINE1, TERT, TNF, TP53, TP53BP1, YPEL3
